Paper: PMC8015914
Gene lists read by software from the paper's tables and supplementary files (Rummagene). Names were converted to human gene symbols, whatever the organism studied; row order is not kept.

Column: MDC3-8-311-s001.xlsx-sturchio2020-doi_10_1111_ENE_14294
Caption: articles with overviews of genes implicated in the genetic architecture of dystonia (Supplementary Table **S1**)  Table S1. Overview of review articles published in the past 5 years with overviews of genes implicated in the genetic architecture of dystonia. PubMed search dated May 2020; search terms: “dystonia AND genetic* AND movement disorder.”  Click here for additional data file
Genes (10): THAP1 TOR1A TH PRKRA SGCE SPR KMT2B ANO3 TAF1 GCH1

Column: MDC3-8-311-s001.xlsx-albanese2019-doi_10_1111_ene_13762
Genes (20): SGCE SPR PLA2G6 TAF1 ANO3 DCAF17 PANK2 PNKD TIMM8A PRKN ADCY5 SLC2A1 GNAL TOR1A ATP1A3 TH PRKRA GCH1 PRRT2 THAP1

Column: MDC3-8-311-s001.xlsx-jinnah2019-doi_10_1016_j_nbd_2019_05_014
Genes (6): COL6A3 CIZ1 ANO3 TOR1A GNAL THAP1

Column: MDC3-8-311-s001.xlsx-balint2018-doi_10_1038_s41572-018-0023-6
Genes (41): KMT2B PNKP ATM NPC1 TOR1A SLC6A3 KCTD17 PANK2 IPPK SETX HPCA HEXB ATP7B ANO3 GCDH TUBB4A NPC2 GCH1 SLC19A3 HEXA SLC2A1 SGCE GM2A SLC39A14 SPR THAP1 PLA2G6 DNAJC12 ATP1A3 WDR45 PRKN GLB1 TAF1 SLC30A10 GNAL APTX TH PTS ADCY5 PRKRA DDC

Column: MDC3-8-311-s001.xlsx-difonzo2018-doi_10_1007_s11910-018-0847-1
Genes (35): SLC39A14 TUBB4A SPR SLC20A2 PANK2 PRKRA ATP1A3 GCH1 KCTD17 ATP7B RAB39B WDR45 CIZ1 GNAL TH THAP1 TOR1A COASY DCAF17 FLT1 SLC30A10 SGCE ANO3 ATP13A2 PDGFB C19orf12 TAF1 KMT2B PLA2G6 TIMM8A PDGFRB XPR1 FA2H HPCA CP

Column: MDC3-8-311-s001.xlsx-ebrahimi-fakhiri2018-doi_10_1002_mds_27568
Genes (59): GCH1 ALDH5A1 TIMM8A PLA2G6 TPP1 COQ8A TTPA NPC2 SLC39A14 PCCB PCCA ACAT1 CP SPR FOLR1 HEXA ABCD1 PANK2 AFG3L2 CBS SLC20A2 FTL SLC6A3 DNAJC12 C19orf12 MOCS1 PDGFB PTS BCKDHB XPR1 SLC6A19 DDC SERAC1 FA2H SLC30A10 ATP13A2 ATP7B SUCLA2 GLB1 NPC1 PDHA1 SLC2A1 PDHX DBT GCDH SQSTM1 SPG7 TH PDGFRB WDR45 GAMT BCKDHA DCAF17 HPRT1 MMUT POLG QDPR SLC19A3 SURF1

Column: MDC3-8-311-s001.xlsx-meijer2018-doi_10_1016_j_spen_2018_02_001
Genes (56): VPS13A NPC2 PRKN NKX2-1 TREX1 TUBB4A SGCE MECP2 DNAJC12 ATP1A3 PDHA1 PARK7 GAMT FOXG1 NPC1 ARX SLC6A8 HPRT1 SLC6A3 ADCY5 GCH1 MMAA TTPA SPR CASK GNAO1 AARS1 PCCB MMAB SLC2A1 GJC2 FA2H PLP1 ATM BCAP31 TOR1A ANO3 SCN8A PINK1 GATM HTT MMUT THAP1 UBA5 TH ATP7B SLC39A14 WDR45 PANK2 DDC PCCA GNAL SLC30A10 ADAR PLA2G6 ATP13A2

Column: MDC3-8-311-s001.xlsx-weisheit2018-doi_10_1016_B978-0-444-63233-3_00016-6
Genes (15): PRRT2 PNKD ATP1A3 KMT2B TAF1 SLC2A1 SPR THAP1 GCH1 ANO3 TOR1A GNAL TH SGCE PRKRA

Column: MDC3-8-311-s001.xlsx-klein2017-PMID_20301334
Genes (102): PLP1 NDUFAF2 CTSF RNASEH2B NDUFS3 CLN6 MFSD8 NDUFA10 MMADHC SGCE POLG CLN5 JPH3 BCS1L VPS13A NDUFAF5 NDUFA9 KCTD7 TOR1A PLA2G6 SPR MMAB HTT ADAR GALT ATP1A3 THAP1 FUCA1 GCDH TH DCAF17 PRKRA NDUFS1 XK TIMM8A SLC6A8 NDUFS7 GRN ATP13A2 NDUFS8 HPRT1 WDR45 GNAL GM2A FTL PRRT2 PNKD GCH1 GATM COX15 NPC1 ECHS1 NDUFAF6 FA2H TPP1 GNB1 TAF1 TREX1 SERAC1 MCEE NPC2 ATN1 FOXRED1 PDGFB SLC30A10 SLC2A1 GLB1 CBS SLC39A14 RNASEH2C SDHA SAMHD1 FOXG1 MMUT RNASEH2A GALC ARSA DNAJC5 PANK2 SURF1 NDUFA2 MMAA PAH PRKN SLC20A2 MTFMT CLN3 ANO3 PPT1 KMT2B GAMT NDUFA12 NDUFS4 ATP7B CP CLN8 C19orf12 COX10 XPR1 CTSD MECP2 SUCLA2

Column: MDC3-8-311-s001.xlsx-lohmann2017-doi_10_1007_s11910-017-0735-0
Genes (8): SGCE ANO3 TOR1A ATP1A3 THAP1 GNAL PRKRA GCH1

Column: MDC3-8-311-s001.xlsx-vanegmond2017-doi_10_1002_mds_26937
Genes (94): FOLR1 PCBD1 COX20 NPC1 NDUFS1 PDHB PRRT2 QDPR PNKD NDUFS4 C19orf12 GCH1 SGCE FUS SERAC1 NUP62 SCO2 TUBB4A ATP7B DDC PTS SPG7 DLAT PANK2 LRPPRC GNAL THAP1 NDUFA10 NDUFAF2 PLP1 TREX1 NDUFS8 SLC19A3 TIMM8A NDUFS7 PRKN PARK7 PDHX RNASEH2A DLD BCS1L SLC20A1 MECP2 PDHA1 NDUFS3 NKX2-1 NDUFA2 ATP1A3 SLC30A10 TH PRKRA COX10 PAH NDUFAF6 TAF1 SLC6A19 ATP13A2 TACO1 NDUFA12 SUCLG1 NDUFAF5 SLC2A1 MTTP CDKL5 PLA2G6 SPG11 SLC16A2 SAMHD1 PINK1 COX15 ADCY5 ARX VPS13A FOXG1 POLG ANO3 NPC2 GCDH FTL CP SURF1 MR1 WDR45 SLC6A3 SPR SUCLA2 FA2H FBXO7 RNASEH2C TOR1A NDUFA9 RNASEH2B ALDH5A1 ADAR

Column: MDC3-8-311-s001.xlsx-domingo2016-doi_10_1002_mds_26600
Genes (14): THAP1 KCTD17 ANO3 ATP1A3 COL6A3 HPCA GNAL TOR1A RELN CACNA1B CIZ1 SGCE GCH1 TUBB4A

Column: MDC3-8-311-s001.xlsx-marras2016-doi_10_1002_mds_26527
Genes (35): DDC DCAF17 PLA2G6 QDPR SLC19A3 TOR1A SLC30A10 ADCY5 WDR45 PRKRA PCCB THAP1 GNAL ATP7B MMUT SGCE HPRT1 C19orf12 SPR SLC6A3 KIF1C FTL ATXN3 CP PCCA TIMM8A FA2H TUBB4A TAF1 GCDH SUCLA2 GLB1 PTS PANK1 ACAT1
